Source: Rummagene, which extracts columns of genes from supplementary tables. Genes are given as human symbols even where the study used another organism, and not in the table's order.

Genes (24): SYNGR1, IL10, COL4A3, VWF, GAPDH, IL33, ANGPT2, CXCL9, CXCL10, IL32, CCL21, RELB, TNFAIP3, CHAD, DUSP5, ACTB, THEM4, CAT, GDF15, TNFSF10, SOD2, TRIM52, SOD1, GNG2
Column: v1.xml-Table_2-Gene_Name

Paper: PMC13663399
